Paper: PMC7772771
Gene lists read by software from the paper's tables and supplementary files (Rummagene). Names were converted to human gene symbols, whatever the organism studied; row order is not kept.

Column: v1.xml-Table_1-Gene_ID
Genes (12): ABI2 ANLN CLASP2 COBL CYFIP1 EPB41L5 FHOD1 MACF1 MAGI1 MYO6 SYNE2 WASF2

Column: v1.xml-Table_2-Gene_ID
Genes (9): ABI2 ARHGEF2 CIT CYFIP1 DOCK7 DVL3 RACGAP1 RTKN TIAM1

Column: v1.xml-Table_3-Gene_ID
Genes (10): ARHGEF2 CAMSAP1 CDK5RAP2 CLASP2 MACF1 MAST2 PLK1 PRC1 RACGAP1 TIAM1
